Paper: PMC3338684
Gene lists read by software from the paper's tables and supplementary files (Rummagene). Names were converted to human gene symbols, whatever the organism studied; row order is not kept.

Column: pone.0036275.s004.xls-GC_vs_non-cancer-Gene
Caption: DNA methylation analysis and the sample type were recorded for each study (Table S1, **S2**)  List of methylated genes and their component studies for comparing differences in normal tissue, plasma and serum between gastric cancer and non-cancer subjects. Meta-analysis odd ratios (OR) and 95% confidence interval were computed for all methylated genes analysed. Red and bold fonts were used to indicate significant differences between groups. COBRA: combined bisulfite restriction analysis; MSP: methylation-specific polymerase chain reaction; QMSP: quantitative methylation-specific polymerase chain reaction.(XLS)  Click here for additional data file
Genes (37): HLTF, MRPL28, SULF1, SFRP1, DAPK1, TFPI2, SFRP5, RUNX3, RARB, MLH1, KCNA4, CDKN1A, PLAAT1, LOX, GRIN2B, ADRA1B, CDH4, LRATD1, SCGB3A1, MGMT, CDH1, WT1, HAND1, TMEFF2, RPRM, SFRP4, RELN, RNF180, CYP26B1, CHFR, RASSF2, GSTP1, FLNC, THBD, SFRP2, SOCS1, PRDM2

Column: pone.0036275.s003.xls-GC_tumour_vs_normal_tissue-Gene
Caption: employed for DNA methylation analysis and the sample type were recorded for each study (**Table S1**)  List of methylated genes and their component studies for comparing differences between tumour and normal gastric tissue from gastric cancer subjects. Meta-analysis odd ratios (OR) and 95% confidence interval were computed for all methylated genes analysed. Red and bold fonts were used to indicate significant differences between groups. BS-SSCP: bisulfite single-stranded conformation polymorphism; Bseq: bisulfite sequencing; COBRA: combined bisulfite restriction analysis; DPHLC: Denaturing High Performance Liquid Chromatography; FFPE: formalin-fixed paraffin embedded; HRM: high resolution melting; MSP: methylation-specific polymerase chain reaction; PCR: polymerase chain reaction; QMSP: quantitative methylation-specific polymerase chain reaction.(XLS)  Click here for additional data file
Genes (115): HOXA1, BCL2L10, VHL, SFRP4, CDKN2A, XRCC1, CDKN1A, ADRA1B, SFRP1, DKK3, IGF2, HIC1, RELN, RAB32, SPINT2, CACNA2D1, ANAPC1, DLEC1, CDKN1B, PCDH10, TAC1, PMS2, PLAAT1, NR3C1, HLA-B, ABCG2, GRIN2B, CYP26B1, DAB2IP, MSH6, MLH1, KL, APBA1, CADM1, APC, LMX1A, HAND1, SCGB3A1, TIMP3, BCL2, DCC, TWIST1, DLC1, KLF4, UCHL1, HLA-C, CDH13, IQGAP2, CDKN1C, HOPX, CDH5, SMAD9, SOCS1, RASSF1, THBS1, BDNF, KCNA4, CYP1B1, CDH4, SYK, PRDM2, EBF3, FLNC, RNF180, SULF1, RARB, BMP3, ITGA4, PDX1, SEZ6L, LOX, GSTP1, TP53, MRPL28, GRIK2, HRK, CDH1, SMARCA5, CACNA1G, BNIP3, PRDM5, CACNA2D3, RECK, HLTF, CHFR, TP73, ZIC1, TERT, HOXA10, CXCL12, MSH2, TSPYL5, THBD, IGFBP3, DAPK1, MGMT, APAF1, SFRP5, CMTM3, MT1G, LRATD1, SFRP2, WT1, TFPI2, RBP1, SDHB, CST6, TCF4, RARRES1, TBPL1, HLA-A, RUNX3, BTG4, TMEFF2, LRP1B
